Paper: PMC3793298
Source: Rummagene, which extracts columns of genes from supplementary tables. Genes are given as human symbols even where the study used another organism, and not in the table's order.

Column: 746858.f1.xlsx-Foglio1-Unnamed_1
Caption: Table S1: Includes the differentially expressed genes involved in DNA damage repair (DDR) pathways in breast cancer cell lines under hypoxia. The Probe ID is the code provided by Affymetrix for each gene. All showed Signal values are in logarithm scale. The Signal value of each gene, for each experimental condition, is derived from the mean of two biological replicates. The Signal is the quantitative measure of the relative abundance of a transcript. N= Normoxia; H24= Hypoxia for 24 h; H48= Hypoxia for 48 h. Fold Change >|0.5| and P< 0.05  Click here for additional data file
Genes (37): ATRIP, BRCA1, BRCA2, DCLRE1C, ERCC1, ERCC2, ERCC3, GTF2H1, LIG4, MLH1, MLH3, MSH2, MSH5, MSH6, NHEJ1, PMS1, POLM, PRKDC, RAD23B, RAD50, RAD51, RAD51C, RAD52, RDM1, RFC1, RFC2, RFC3, RFC4, RFC5, RPA1, RPA2, RPA4, TENT4A, XPC, XRCC4, XRCC5, XRCC6
